Gene lists read by software from the paper's tables and supplementary files (Rummagene). Names were converted to human gene symbols, whatever the organism studied; row order is not kept.

Genes (63): ALKBH4 ANKRD18A ANKRD30BL ART5 ASCL4 ASPN C22orf42 CCZ1B CDRT15L2 DEFB108B DEFB130B DEFB134 DEFB135 DEFB136 DTX2 ECM2 EPHX1 FANCC FOXD4L1 FRG2C GGT1 GOLGA8N HNRNPA1L2 KRABD5 KRTAP5-10 KRTAP5-11 LEFTY1 LEFTY2 LRRC75B LRWD1 MRGPRE MRPS31 NUTM2A NUTM2D OGN OMD OR2Z1 ORAI2 POLR2J POMZP3 PSEN2 PTCHD3 PYCR2 RABL2A RASA4B RFPL2 RFPL3 RNF135 RSPH10B2 SLC25A15 SLC5A4 SPINK13 SRP9 TAC1 TMEM63A UPK3B XNDC1N ZNF12 ZNF195 ZNF267 ZNF705D ZNF717 ZNG1B
Column: supp_gr.238733.118_Supplemental_Table_.xlsx-Supplemental_Table_S1-Unnamed_3
Caption: Supplemental Material

Genes (670): AADACL2 AADACL4 ABCA6 ABCA8 ABCB5 ACOT1 ACSM2B ACTBL2 ACTG1 ACTG2 ACTRT1 ADAM21 ADAM29 ADGRF4 ADH4 ADH6 ADH7 AGAP6 AGBL3 AKR1E2 ALDH3A2 ALDH3B1 ALG10B ALOX12 AMMECR1L AMY2A ANKRD18B ANKRD62 ANP32D AOC3 AP2B1 APH1B APOBEC3C APOL1 APOL4 AQP12B ARFGEF2 ARHGEF35 ARPP21 ARSF ARSH ARSL ASB9 ASGR1 ATP1A4 ATP5MGL ATP6V0A4 ATP6V1B2 ATP6V1E2 ATXN3L AURKC B4GALT5 BATF3 BHMT2 BIRC2 BLK BMP8B BMX BRINP3 BRS3 BTN1A1 BTN2A1 BTN3A1 BTN3A2 BTRC C1QTNF9 C2 C2CD4A C4B C8orf58 CA13 CA3 CA5B CALM3 CAMK1D CAMK2N2 CAP2 CBLL2 CBX7 CCDC198 CCDC74A CCL11 CCN3 CCR1 CCT6A CD163L1 CD1A CD1B CD1E CD200R1L CDH10 CDH3 CDKL4 CDKN2B CEACAM4 CELA3A CELF6 CHCHD10 CHML CHRFAM7A CHST5 CLCNKB CLDN24 CLEC18A CLEC4M CLK1 CLVS1 CMA1 CNIH3 CNOT6L CNTN6 CNTNAP3 COL6A5 COPS7B COPZ2 CORT COX7B2 CPA4 CRISP2 CSNK1A1L CSNK2A3 CSTF2T CT55 CTAGE1 CTAGE6 CTAGE9 CTSV CTXN3 CUL7 CXCL2 CXCL3 CXCL5 CXCR1 CYP11B1 CYP1A1 CYP2A13 CYP2E1 CYP4Z1 DBI DCAF8L1 DDI1 DDX39B DDX50 DDX53 DDX60 DEFB4B DGKB DHFR2 DNAJB7 DNAJC19 DNAJC5B DPEP2 DPPA2 DSC1 DSC3 DUSP21 DYNC1LI1 DYNLT3 E2F3 EAF2 EBF4 EEF1A2 EID2B EID3 EIF2S3B EIF5AL1 ENPP3 EOLA1 EPHB1 EPHB4 EPX ETNK1 F11 FABP4 FABP9 FADS3 FAHD2B FAM107A FAM133A FAM209B FAM47C FAM76A FAM90A26 FBXO27 FCGR3B FCN1 FCN3 FGF12 FGF9 FKBP1C FLYWCH2 FMO5 FN3K FNIP2 FOLH1 FOLR3 FOXD4L5 FOXI2 FPR3 FRG2B FSHR FTMT FXYD4 FZD2 GAB4 GABRA2 GABRA4 GALNT13 GALNTL5 GARIN6 GJB5 GK2 GLB1L3 GLUD2 GNAI1 GNAT3 GNB2 GNG10 GNG2 GNG5B GOLGA6A GOLGA8M GPHRB GPX5 GPX6 GRIK4 GSPT2 GSTA2 GSTA3 GSTT2B GTF2H2 GTF2IRD2B GYPB GYPE GZMB H1-2 H2AC1 H2AC25 H2BC15 H2BC18 H3-4 H3C13 H4C16 HARS2 HCAR3 HEY2 HK2 HLA-DQB2 HLA-DRB1 HLA-E HMGN4 HNRNPF HNRNPH2 HNRNPR HOXB7 HOXC11 HOXD8 HPR HS3ST3A1 HSD17B11 HSD17B6 HSPA1A IDI2 IFI27L1 IFNA14 IFNA2 IFNA4 IFNL2 IFT70B IGFL3 IGLL1 IL1RAPL2 ITGAX IZUMO1R KBTBD6 KCNA6 KDELR1 KIF2C KIF4B KLF16 KLHL13 KLK1 KLRC3 KPNA5 KRT38 KRT72 KRT73 KRT74 KRT75 KRT76 KRT78 KRTAP1-1 KRTAP10-2 KRTAP10-6 KRTAP12-1 KRTAP13-2 KRTAP19-2 KRTAP19-4 KRTAP2-2 KRTAP20-2 KRTAP22-1 KRTAP4-11 KRTAP4-12 KRTAP5-10 KRTAP5-7 KRTAP5-8 KRTAP5-9 KRTAP6-3 LCE1A LCE1C LCE2B LCE3A LDHAL6B LDHC LEFTY1 LGALS7B LGALS9B LHFPL3 LILRB4 LIMD2 LIPA LIPK LIPN LRRTM3 LY6G5B LYZL2 MAGEA3 MAGEB17 MAGOHB MAOA MBD3L3 MC4R METTL2B MGAM2 MICA MKRN3 MMP1 MNDA MORF4L2 MRGPRX2 MRGPRX4 MROH7 MS4A6E MT1E MT1G MTARC2 MYBPHL MYH13 MYH3 MYL4 MZT2A NAA11 NACA2 NAT2 NBPF3 NCBP2L NDST4 NDUFA13 NECTIN2 NIPSNAP3B NKAPL NUDT3 NUTM2B NUTM2D NUTM2E NUTM2G NXT1 OR10G7 OR10H2 OR10J5 OR1J1 OR2A4 OR2A42 OR2B3 OR2H1 OR2L5 OR2M2 OR2M5 OR2T10 OR2T27 OR2Y1 OR4B1 OR4F5 OR4F6 OR4S1 OR4X1 OR4X2 OR51A4 OR52H1 OR52N1 OR52N5 OR5H6 OR5K2 OR5K4 OR5M10 OR6C3 OR7A5 OR7G1 OR7G3 ORM2 OXCT2 PABIR1 PABPC3 PABPC4L PABPC5 PAPOLB PCBP1 PCDHB11 PCDHB13 PDE1A PDHA2 PET100 PF4 PGAM4 PGK2 PGLYRP4 PHKA1 PILRA PIWIL3 PLAAT2 PLAAT4 PLEKHA3 PLP1 PLSCR5 PLXNA1 POM121 PON1 POTEG POTEH POTEJ POU5F1B POU5F2 PPM1H PPP1R14B PPP2R1A PPP3R2 PRAME PRAMEF8 PRB2 PRB4 PRKACG PROKR1 PRPS1L1 PRR23C PRSS3 PSG6 PSG8 PTPN20 PTTG2 PXDNL PYCR2 PYDC2 RAB39A RAB40AL RAB5B RAB6C RAB8B RABL2A RANBP6 RAP1B RASA4 RBFOX2 RBM3 RBM7 RBMXL1 RBPMS RDH11 REG3G RFPL1 RGPD1 RGS4 RHD RIPK3 RLN1 RNASE3 RNASE8 RNF113B RNF133 RNF175 RNF38 ROPN1B RPL10L RPL26L1 RPL36AL RPL39L RRAGB RTL8B RTP2 RUNX1 SAA1 SAFB SAMD9 SCGB2A2 SCN10A SCN1A SCN3A SCN9A SDR9C7 SEC14L3 SEC14L6 SEC61A2 SEPTIN11 SEPTIN14 SERINC3 SERPINA7 SERPINB3 SERPINB8 SFT2D1 SFTPA2 SIGLEC11 SIGLEC6 SIGLEC8 SLC12A7 SLC14A1 SLC22A11 SLC22A25 SLC22A3 SLC22A8 SLC25A2 SLC25A41 SLC25A52 SLC28A1 SLC2A14 SLC35F1 SLC36A3 SLC38A1 SLC38A2 SLC47A2 SLC52A1 SLC9A4 SLC9A9 SLC9B1 SLFN11 SLFN12L SMIM10 SMR3B SNRPN SOX3 SPANXB1 SPANXN4 SPANXN5 SPDYE1 SPIB SPRR1A SPRR2B SPRR2D SPRR2G SPTA1 SSX3 SSX7 STAT5A STEAP1B SULT1A1 SYCE1L TAF1L TAF7 TARS3 TAS2R40 TBX15 TCAF1 TCP10L TFDP2 TFDP3 THRA TKTL2 TLE4 TLR10 TLR6 TMEM14C TMEM185B TMEM91 TMSB10 TMT1B TNFRSF10A TNIK TOR1A TPD52L3 TPPP2 TPRX1 TRAM1L1 TRIM24 TRIM48 TRIM49B TRIM5 TRIM52 TRIM74 TRPV5 TSPYL6 TSSK1B TUBA3D TUBA8 TUBB TUBB4A TUBB8B TUBG2 TVP23B TWIST2 UBQLN2 UGT2B10 UGT2B11 UGT2B17 UGT3A2 ULBP2 USP51 UTP14C VCF2 VDAC3 WDR5B WNT5A XCL2 YIPF7 YPEL2 YPEL4 YWHAH YY1AP1 YY2 ZC3H12C ZC3H8 ZCCHC13 ZNF10 ZNF101 ZNF124 ZNF133 ZNF134 ZNF136 ZNF138 ZNF14 ZNF140 ZNF154 ZNF169 ZNF267 ZNF280A ZNF280C ZNF3 ZNF30 ZNF302 ZNF324 ZNF33A ZNF37A ZNF41 ZNF426 ZNF439 ZNF441 ZNF460 ZNF461 ZNF490 ZNF506 ZNF519 ZNF529 ZNF552 ZNF561 ZNF568 ZNF57 ZNF573 ZNF587 ZNF589 ZNF599 ZNF607 ZNF669 ZNF671 ZNF678 ZNF726 ZNF799 ZNF844 ZNG1B ZNG1E ZSCAN12 ZSCAN16 ZXDA ZYG11A
Column: supp_gr.238733.118_Supplemental_Table_.xlsx-Supplemental_Table_S5-Supplemental_Table_S5_Paralogous_Ka_Ks_test_for_protein-coding_genes
Caption: Supplemental Material

Genes (643): AADAC AADACL3 ABCA10 ABCA9 ABCB1 ACBD7 ACOT2 ACSM2A ACTA2 ACTB ACTRT2 ADAM20 ADH1B ADH5 AGAP5 AGBL2 AKR1B1 ALDH3A1 ALDH3B2 ALG1 ALG10 ALOX15 AMMECR1 AMY2B ANKRD18A ANKRD26 ANP32A AOC2 AP1B1 APH1A APOBEC3D APOL2 APOL3 AQP12A AREG ARFGEF1 ARHGEF5 ARSD ASAH2 ASB11 ASGR2 ATP1A2 ATP5F1E ATP5MG ATP6V0A1 ATP6V1B1 ATP6V1E1 ATXN3 AURKB B4GALT6 BATF BCKDHA BHMT BIRC3 BMP8A BRINP2 BTK BTN2A2 BTN3A1 BTN3A3 C1QTNF9B C2CD4B C4A CA1 CA2 CA5A CALM1 CAMK1 CAMK2N1 CAP1 CASP1 CBLL1 CBX4 CCDC74B CCL2 CCN2 CCPG1 CCR3 CCT6B CD163 CD1D CD200R1 CD209 CDC42BPB CDH1 CDH6 CDKL1 CDKN2A CEACAM3 CELA3B CELF4 CENPS-CORT CFAP144 CHCHD2 CHM CHRNA7 CHST6 CIRBP CKS1B CLCNKA CLDN22 CLEC18B CLK4 CLTA CLVS2 CNBP CNIH2 CNOT6 CNTN4 CNTNAP3B COL6A6 COPS7A COPZ1 COX7B CPA2 CRISP3 CSNK1A1 CSNK2A1 CSTF2 CTAGE15 CTSG CTSL CTXN2 CUL9 CXCL1 CXCL2 CXCL6 CXCR2 CYCS CYP11B2 CYP1A2 CYP2A7 CYP2C19 CYP4X1 DCAF8L2 DDI2 DDX21 DDX39A DDX43 DDX60L DEFB4A DGKG DHFR DNAJB11 DNAJB6 DNAJC15 DNAJC25-GNG10 DNAJC5 DPEP3 DPPA4 DSC2 DUSP18 DYNC1LI2 DYNLT1 E2F2 EAF1 EBF3 EEF1A1 EGLN2 EID2 EIF2S3 EIF5A ENPP1 EOLA2 EP400 EPHB2 EPHB3 ETNK2 FADS2 FAHD2A FAM107B FAM133B FAM209A FAM220A FAM47A FAM76B FAM90A1 FBXO17 FBXW11 FCGR1A FCGR3A FCN2 FGF14 FGF20 FKBP1A FLYWCH1 FMO2 FN3KRP FNIP1 FOLR1 FOLR2 FOXD4L4 FOXI1 FPR1 FRG1 FRG2 FTH1 FXYD3 FZD7 GAB2 GABARAPL1 GABRA1 GABRA6 GALNT1 GALNT11 GARIN4 GCNT2 GGT1 GJB4 GK GLB1L2 GLUD1 GNAI3 GNAT2 GNB1 GNG4 GNG5 GOLGA6B GON4L GPHRA GPM6B GPX3 GRIK5 GRPR GSPT1 GSTA1 GSTT2 GTF2H2C GTF2IRD2 GYPA GZMH H1-4 H2AC13 H2AC7 H2BC13 H3C13 H3C15 H4C11 H4C8 HARS1 HCAR2 HCK HEY1 HK1 HLA-B HLA-DQB1 HLA-DRB5 HMGN2 HNRNPH1 HOXA11 HOXA7 HOXC8 HP HS3ST3B1 HSD17B13 HSPA1B IDI1 IFI27L2 IFNA10 IFNA5 IFNA8 IFNL3 IFT70A IGFL2 IGLL5 IL1RAPL1 IPO5 ITGAD KBTBD7 KCNA5 KDELR2 KIF2A KIF4A KLHL9 KLK2 KLKB1 KLRC2 KPNA6 KRABD5 KRT3 KRT37 KRT4 KRT5 KRT71 KRTAP1-3 KRTAP10-9 KRTAP12-3 KRTAP13-1 KRTAP19-3 KRTAP19-5 KRTAP2-1 KRTAP20-1 KRTAP4-6 KRTAP4-8 KRTAP5-3 KRTAP5-4 KRTAP5-8 KRTAP6-1 LCE1B LCE2C LCE3C LDHAL6A LEFTY2 LGALS7 LGALS9C LHCGR LHFPL4 LILRB1 LIMA1 LIMK2 LIPA LIPF LIPM LRRTM4 LSP1 LYZL1 MAGEA6 MAGEB4 MAGOH MAOB MAP1LC3B MAP4K4 MBD3L4 MC5R METTL2A MGAM MICB MKRN1 MMP8 MORF4L1 MOV10L1 MPO MRGPRX1 MS4A6A MT1A MT1H MTARC1 MTHFD1L MYBPH MYH1 MYH8 MYL3 MZT2B NAA10 NAALAD2 NACA NAMPT NAT1 NBPF1 NCBP2 NDST3 NIPSNAP3A NKAP NLRP2 NOMO3 NSMCE4A NUTM2A NUTM2B NUTM2F NXT2 OR10G8 OR10H5 OR10J1 OR13C8 OR1J4 OR2A1 OR2A7 OR2B2 OR2G6 OR2H2 OR2L2 OR2L3 OR2M5 OR2M7 OR2T4 OR2T7 OR4F15 OR4F17 OR4S2 OR4X2 OR51A2 OR52B2 OR52N2 OR5H14 OR5K1 OR5K3 OR5M1 OR6C1 OR7A10 OR7D4 OR7G2 ORM1 OXCT1 PABIR2 PABPC1 PABPC4 PAPOLA PCBP2 PCDHB12 PCDHB7 PDE1C PDHA1 PF4V1 PGAM1 PGK1 PGLYRP3 PHKA2 PILRB PIWIL1 PLAAT3 PLEKHA8 PLSCR1 PLXNA3 PMP2 PON2 POTEI POTEM POU5F1 PPM1J PPP2R1B PPP3R1 PRAMEF12 PRAMEF2 PRAMEF20 PRAMEF7 PRB1 PRKACA PROKR2 PRPS1 PRR23B PRSS1 PSG11 PSG6 PTTG1 PVR PXDN PYCR1 PYHIN1 R3HDM1 RAB39B RAB40A RAB5C RAB6A RAB8A RABL2B RAET1L RAP1A RASA4B RBFOX1 RBIS RBMX RBPMS2 RDH12 RDH16 REG3A RFPL2 RGPD8 RGS5 RHCE RLN2 RNASE2 RNASE7 RNF113A RNF121 RNF148 RNF44 ROPN1 RPL10 RPL26 RPL36A RPL39 RPS10-NUDT3 RPSA RRAGA RTL8C RTP1 RUNX2 SAA2 SAFB2 SAMD9L SCGB2A1 SCN2A SCN3A SCN5A SEC14L2 SEC14L4 SEC61A1 SEPTIN10 SEPTIN6 SERINC1 SERPINA9 SERPINB4 SERPINB6 SFT2D2 SFTPA1 SIGLEC10 SIGLEC12 SIGLEC7 SLC12A5 SLC14A2 SLC22A12 SLC22A2 SLC22A6 SLC22A9 SLC25A15 SLC25A23 SLC25A51 SLC28A2 SLC2A3 SLC35F2 SLC36A1 SLC38A4 SLC47A1 SLC52A2 SLC71A2 SLC9A2 SLC9A6 SLC9B2 SLCO1B3-SLCO1B7 SLFN12 SLFN13 SMR3A SNRPB SOX1 SPANXD SPANXN3 SPDYE2 SPRR1B SPRR2A SPRR2E SPTAN1 SSX2 STAG3 STAT5B STEAP1 STMP1 SULT1A2 SUMO2 SYCE1 SYNCRIP TAF1 TAF7L TARS1 TAS2R39 TBX18 TCAF2 TFDP1 THRB TKTL1 TLE1 TLR1 TMEM14B TMSB4X TMT1A TNFRSF10B TOR1B TPD52L2 TPPP3 TPRX2 TPTE2 TRAM1 TRIM16 TRIM33 TRIM34 TRIM41 TRIM49 TRIM73 TRMT112 TRPV6 TSPYL1 TSSK2 TUBA3E TUBA4A TUBB4B TUBG1 TVP23C TWIST1 UBB UBE2N UBQLN1 UGT2B15 UGT2B28 UGT2B4 UGT3A1 USP18 USP22 USP32 UTP14A VCF1 VDAC2 WASHC2C WDR5 WNT5B XCL1 YIPF5 YPEL1 YPEL2 YWHAG YY1 ZC3H12B ZC3H6 ZFP14 ZNF107 ZNF180 ZNF181 ZNF254 ZNF256 ZNF266 ZNF280D ZNF283 ZNF324B ZNF33B ZNF343 ZNF417 ZNF418 ZNF420 ZNF436 ZNF440 ZNF443 ZNF484 ZNF543 ZNF546 ZNF555 ZNF562 ZNF564 ZNF565 ZNF569 ZNF587B ZNF627 ZNF69 ZNF709 ZNF736 ZNF772 ZNF805 ZNF823 ZNF85 ZNF875 ZNG1A ZNG1C ZRSR2 ZSCAN31 ZXDB ZYG11B
Column: supp_gr.238733.118_Supplemental_Table_.xlsx-Supplemental_Table_S5-Unnamed_1
Caption: Supplemental Material

Genes (101): ACSM2B ACSM4 ANKRD62 ANP32D ARHGEF35 ATP5MGL ATXN3L BTN3A1 C1QTNF9 CEACAM4 CHST5 CSNK1A1L CSNK2A3 CXCL5 CYP2A13 CYP4Z1 DCAF8L1 DEFB4B DPY19L2 EIF2S3B EVPLL FAHD2B FCGR3B FOLR3 GAB4 GLUD2 GLYATL1 GSTT2B GTF2H2 GYPB GYPE HCAR3 HPR IGFL3 KIF4B KRTAP5-6 LCE2B LDHAL6B LYZL2 MAGEA3 METTL2B MRGPRX4 MS4A6E MT1E MZT2A NACA2 NUTM2G OR2G2 OR2G3 OR2H1 OR2M5 OR2T10 OR4A15 OR4C5 OR4N4 OR52E8 OR5AC2 OR5H6 OR5J2 OR5M10 OR7A5 OR7G1 ORM2 PABPC3 PCDHB11 PCDHB13 PF4 PGAM4 PRB4 PRKACG PRSS3 PSG6 PTPN20 PTTG2 PYDC2 RABL2A RBMXL1 RHD RLN1 RNF113B SFTPA2 SLC25A52 SLC2A14 SLC52A1 SLFN12L SSX1 STEAP1B TAF1L TAS2R19 TFDP3 TMEM14C TSPAN11 TVP23B UGT2B10 UGT2B17 YY1AP1 ZNF101 ZNF302 ZNF552 ZNF587 ZNG1B
Column: supp_gr.238733.118_Supplemental_Table_.xlsx-Supplemental_Table_S6-Supplemental_Table_S6_Branch_Ka_Ks_test_for_primate-specific_protein-coding_genes_PSGs
Caption: Supplemental Material

Genes (131): ACSM2A ACSM3 ALG1 ANKRD26 ANP32A AREG ARHGEF5 ASAH2 ATP5F1E ATP5MG ATXN3 BTN3A3 C1QTNF9B CASP1 CD151 CDC42BPB CEACAM3 CFAP144 CHST6 CSNK1A1 CSNK2A1 CXCL6 CYCS CYP2A7 CYP4X1 DCAF8L2 DEFB4A DPY19L1 EIF2S3 EP400 EVPL FAHD2A FCGR1A FCGR3A FOLR2 FRG1 GAB2 GABARAPL1 GGT1 GLUD1 GLYATL2 GON4L GSTT2 GTF2H2C GYPA H4C8 HCAR2 HP IGFL2 KIF4A KRTAP5-8 LCE2C LDHAL6A LRP5 LSP1 LYZL1 MAGEA6 MAP1LC3B METTL2A MRGPRX1 MS4A6A MT1A MTHFD1L MZT2B NACA NAMPT NAP1L2 NLRP2 NOMO3 NUTM2F OR2G6 OR2H2 OR2M7 OR2T4 OR4A47 OR4C6 OR4N2 OR52E6 OR5AP2 OR5H14 OR5H2 OR5M1 OR7A10 OR7G2 OR8D1 ORM1 PABPC1 PCDHB12 PCDHB7 PF4V1 PGAM1 PRB1 PRKACA PRSS1 PSG11 PTTG1 RABL2B RBIS RBMX RHCE RLN2 RNF113A SFTPA1 SLC25A51 SLC2A3 SLC52A2 SLC71A2 SLFN12 STAG3 STEAP1 SUMO2 TAF1 TAS2R46 TFDP1 TMEM14B TRIM16 TRMT112 TVP23C UBE2N UGT2B15 UGT2B4 USP18 USP32 XIAP ZNF181 ZNF417 ZNF562 ZNF587B ZNF627 ZNG1A ZRSR2
Column: supp_gr.238733.118_Supplemental_Table_.xlsx-Supplemental_Table_S6-Unnamed_1
Caption: Supplemental Material

Genes (510): ACSM2B ACSM4 ACSM6 AGAP5 AGAP6 AGAP9 AMY1A AMY1B ANKRD18A ANKRD18B ANKRD30A ANKRD30B ANKRD30BL ANKRD36C ANKRD62 ANP32D APOBEC3G AQP12B ARHGEF35 ARL17B ATAD3C ATP5MGL ATXN3L AZGP1 BTN3A1 BTN3A2 C12orf71 C16orf95 C1QTNF9 C22orf42 C5orf52 CCDC144A CCDC74A CCT8L2 CDRT15 CEACAM21 CEACAM4 CFHR1 CFHR3 CFHR4 CGB1 CGB3 CGB5 CGB7 CGB8 CHRFAM7A CHST5 CKMT1A CLC CLEC18A CLEC18B CNTNAP3 CNTNAP3B CSHL1 CSNK1A1L CSNK2A3 CST1 CST2 CT47A10 CT47A11 CT47A12 CT47A3 CT47A4 CT47A5 CT47A6 CT47A7 CT47A8 CT47A9 CTAG1B CTAG2 CTAGE15 CTAGE6 CTAGE9 CXCL5 CYP2A13 CYP2F1 CYP4Z1 DCAF4L1 DCAF4L2 DCAF8L1 DDX11 DEFA1 DEFA1B DEFA3 DEFB103B DEFB104B DEFB105B DEFB106B DEFB107B DEFB108B DEFB130A DEFB131A DEFB4B DHRS4 DHRS4L2 DPY19L2 DRICH1 EBLN1 EIF2S3B EIF3C EIF5AL1 ERVV-1 ERVV-2 EVPLL FAHD2B FAM25G FAM47C FAM86B1 FAM90A1 FAM90A26 FAM9A FAM9B FAM9C FBXW10 FCGR3B FKBP1C FOLR3 FOXD4L1 FOXD4L4 FOXD4L5 FRG2 FRG2B FRG2C GAB4 GAGE10 GAGE12C GAGE12D GAGE12E GAGE12F GAGE12G GAGE12H GAGE2A GGTLC1 GGTLC2 GH1 GLUD2 GLYATL1 GNG5B GOLGA6A GOLGA6B GOLGA6D GOLGA6L2 GOLGA8A GOLGA8G GOLGA8J GOLGA8M GOLGA8N GOLGA8O GOLGA8R GOLGA8T GPHRA GPHRB GPR42 GSTT2B GTF2H2 GTF2IRD2B GTPBP6 GYPB GYPE H3-5 HCAR3 HPR IFNA13 IFNA16 IFNA7 IGFL3 IL32 IL9R KIF4B KIR2DL1 KIR2DL4 KRTAP4-16 KRTAP5-6 LCE2B LDHAL6B LGALS14 LGALS16 LGALS9B LGALS9C LIMS3 LIMS4 LPA LRRC37A LRRC37A3 LRRC37B LYZL2 MAGEA1 MAGEA3 MAS1L MBD3L3 MBD3L4 MBD3L5 METTL2B MICA MICB MRGPRX4 MS4A6E MT1E MT1G MT1H MT1HL1 MYEOV MZT2A NACA2 NBPF1 NBPF20 NBPF3 NPIPA2 NPIPA5 NPIPA7 NPIPA9 NPIPB11 NPIPB12 NPIPB13 NPIPB15 NPIPB2 NPIPB6 NPIPB7 NPIPB8 NPIPB9 NUTM2B NUTM2D NUTM2E NUTM2G OCM OR10C1 OR11H1 OR11H12 OR14A16 OR14C36 OR1G1 OR2A4 OR2A42 OR2G2 OR2G3 OR2H1 OR2M2 OR2M3 OR2M5 OR2T10 OR2T12 OR2T27 OR2T34 OR4A15 OR4A5 OR4C12 OR4C13 OR4C46 OR4C5 OR4F17 OR4F21 OR4F3 OR4F5 OR4M2B OR4N4 OR51A2 OR51A4 OR52E2 OR52E4 OR52E8 OR52J3 OR5AC2 OR5H6 OR5J2 OR5M10 OR7A5 OR7G1 OR8J3 ORM2 PABPC3 PAGE1 PAGE2 PBOV1 PCDHB11 PCDHB13 PF4 PGAM4 PLGLB1 PLGLB2 PNMA6A POLR2J2 POM121 POMZP3 POTEB POTEC POTED POTEE POTEF POTEG POTEH POTEI POTEJ POTEM PPBP PPIAL4G PRAMEF11 PRAMEF15 PRAMEF2 PRAMEF6 PRAMEF8 PRB4 PRH2 PRKACG PRR20A PRR20B PRR20C PRR20D PRR20E PRR23D2 PRSS3 PSG1 PSG3 PSG6 PSG8 PTPN20 PTTG2 PVRIG PYDC2 RAB40AL RAB6C RABL2A RASA4 RBMXL1 RBMXL3 REG1A RFPL1 RFPL2 RGL4 RGPD1 RGPD2 RGPD3 RGPD4 RGPD6 RGPD8 RHD RHOXF2B RLN1 RNF113B ROPN1B RRP7A RUMY1 RUMY2 RUMY4 SAGE1 SCGB2B2 SCT SERF1B SFTPA2 SLC25A52 SLC2A14 SLC35G3 SLC35G5 SLC52A1 SLFN12L SMN2 SPACA5B SPAG11B SPANXA2 SPANXB1 SPANXC SPANXD SPANXN4 SPANXN5 SPATA31A1 SPDYE1 SPDYE2 SPDYE3 SRGAP2C SSX1 SSX2 SSX3 SSX7 STEAP1B SULT1A3 SUMO4 TAF1L TAS2R19 TBC1D28 TCP10L TEKT4 TFDP3 TMEM14C TNFRSF10C TNFRSF10D TP53TG3 TP53TG3D TPSAB1 TPTE2 TRIM43 TRIM48 TRIM49 TRIM49B TRIM51 TRIM64C TRIM73 TRIM74 TSPAN11 TUBA3C TUBA3D TUBA3E TUBB8B TVP23B UGT2B10 UGT2B11 UGT2B17 UGT2B28 UPK3BL1 USP17L10 USP17L11 USP17L12 USP17L13 USP17L15 USP17L17 USP17L18 USP17L19 USP17L20 USP17L21 USP17L22 USP17L24 USP17L25 USP17L27 USP17L28 USP17L29 USP17L30 USP17L5 USP6 VCX2 VCX3A WASHC2A XAGE1B XCL2 YY1AP1 ZDHHC11 ZNF100 ZNF101 ZNF107 ZNF124 ZNF138 ZNF141 ZNF20 ZNF222 ZNF230 ZNF253 ZNF254 ZNF257 ZNF267 ZNF273 ZNF302 ZNF320 ZNF429 ZNF43 ZNF430 ZNF431 ZNF433 ZNF439 ZNF442 ZNF479 ZNF486 ZNF492 ZNF506 ZNF519 ZNF534 ZNF552 ZNF563 ZNF578 ZNF587 ZNF611 ZNF616 ZNF625 ZNF626 ZNF66 ZNF675 ZNF676 ZNF678 ZNF679 ZNF680 ZNF681 ZNF69 ZNF700 ZNF705B ZNF708 ZNF714 ZNF716 ZNF718 ZNF721 ZNF724 ZNF726 ZNF729 ZNF730 ZNF732 ZNF736 ZNF737 ZNF738 ZNF778 ZNF799 ZNF808 ZNF813 ZNF816 ZNF836 ZNF841 ZNF85 ZNF860 ZNF91 ZNF92 ZNF93 ZNG1B ZNG1C ZNG1E ZNG1F ZSCAN5B
Column: supp_gr.238733.118_Supplemental_Table_.xlsx-Supplemental_Table_S9-Supplemental_Table_S9_Coding_evidence_for_PSGs
Caption: Supplemental Material

Genes (23): CEACAM21 CHST5 CYP4Z1 DCAF4L1 LGALS16 NBPF3 OR1G1 OR2M5 OR2T10 RFPL2 TMEM14C TUBA3C ZNF141 ZNF267 ZNF320 ZNF430 ZNF679 ZNF714 ZNF716 ZNF724 ZNF732 ZNF91 ZNF92
Column: supp_gr.238733.118_Supplemental_Table_.xlsx-Supplemental_Table_S13-Supplemental_Table_S13_PSGs_with_population_differentiation_or_long_haplotype_homozygosity
Caption: Supplemental Material

Genes (24): CEACAM21 CHST5 CYP4Z1 DCAF4L1 LGALS16 NBPF3 OR1G1 OR2M5 OR2T10 RFPL2 TMEM14C TUBA3C ZNF141 ZNF267 ZNF320 ZNF430 ZNF679 ZNF714 ZNF716 ZNF724 ZNF727 ZNF732 ZNF91 ZNF92
Column: supp_gr.238733.118_Supplemental_Table_.xlsx-Supplemental_Table_S13-Unnamed_1
Caption: Supplemental Material

Genes (65): ACSM6 AGAP9 ANKRD18A ATXN3L BTN3A1 CEACAM21 CFHR3 CFHR4 DCAF4L2 DCAF8L1 FAM9A FAM9C GAB4 GTPBP6 KIR2DL1 KRTAP4-16 LPA MAGEA1 PAGE1 PRB4 RHOXF2B RRP7A SCT ZNF100 ZNF141 ZNF20 ZNF222 ZNF230 ZNF254 ZNF257 ZNF273 ZNF302 ZNF430 ZNF431 ZNF433 ZNF439 ZNF442 ZNF563 ZNF587 ZNF611 ZNF616 ZNF625 ZNF66 ZNF675 ZNF676 ZNF678 ZNF680 ZNF681 ZNF69 ZNF700 ZNF708 ZNF721 ZNF724 ZNF726 ZNF729 ZNF736 ZNF778 ZNF808 ZNF813 ZNF836 ZNF841 ZNF85 ZNF860 ZNF92 ZSCAN5B
Column: supp_gr.238733.118_Supplemental_Table_.xlsx-Supplemental_Table_S17-Unnamed_1
Caption: Supplemental Material

Paper: PMC6442393
